Gene lists read by software from the paper's tables and supplementary files (Rummagene). Names were converted to human gene symbols, whatever the organism studied; row order is not kept.

Genes (19): CD44 ACTB PTCH1 VEGFA ALCAM IHH NOTCH2 SHH POU5F1B EPCAM SPARC PTCH2 VEGFB SMO STAT3 ZEB2 ZEB1 NOTCH1 DHH
Column: ijms-23-00688.nxml--Target_Gene
Caption: at 48 h post transfection were evaluated by Digital Droplet PCR (Table 1 and **Table 2**)  Effects of TRPML2 silencing in the U251 cell lineALCAMCD44VIMENTINZEB1ZEB2VEGFAVEGFBNOTCH1NOTCH2STAT3SPARCEPCAMSHHDHHIHHPTCH1PTCH2SMOPOU5F1BACTB

Paper: PMC8775570
